Paper: PMC10005898 (part 3 of 3)
Gene lists read by software from the paper's tables and supplementary files (Rummagene). Names were converted to human gene symbols, whatever the organism studied; row order is not kept.

Column: JCB_202201027_DataS1.xlsx-ReferenceLists-Common_HPA_This_study
Caption: of these two sets with our list is indicated in Fig. 1 C and **Data S1**  shows T-test significant YFP-PML+ATO/WT U2OS+ATO  Click here for additional data file
Genes (12): TOPORS MORC3 RNF111 SUMO1 SQSTM1 SENP2 PATL1 SUMO3 ZMYM2 HIPK1 PIAS1 PML
